Paper: PMC7473860
Gene lists read by software from the paper's tables and supplementary files (Rummagene). Names were converted to human gene symbols, whatever the organism studied; row order is not kept.

Column: 41598_2020_Article_70803.nxml--Gene_ID
Caption: RA were considered for further analysis. 1871 proteins were selected accordingly. LFQ intensities were Log**2**  Correlation parameters between protein intensities and histological inflammatory scoreLSP1MZB1MANFEML4LAP3DNAJB11DEFA1ERP29IDH2LCP1TXNDC5HSP90B1CALRPRDX4SRP72HSPA5ARHGDIBPDIA4TAPBPCORO1AS100A8CTSSCTSZMNDALMNB1TUBA4APMM2CNPY2PTPRCS100A9LMAN1EEF1GSTAT1GBP1GNB2L1PARP1PFN1HYOU1GANABTNXBCRTAC1HSPA1ASPTBN1SNTB2LEMD2LMNB2CKBGPX3CPQSYNE3SCARA5
Genes (51): ARHGDIB, CALR, CKB, CNPY2, CORO1A, CPQ, CRTAC1, CTSS, CTSZ, DEFA1, DNAJB11, EEF1G, EML4, ERP29, GANAB, GBP1, GPX3, HSP90B1, HSPA1A, HSPA5, HYOU1, IDH2, LAP3, LCP1, LEMD2, LMAN1, LMNB1, LMNB2, LSP1, MANF, MNDA, MZB1, PARP1, PDIA4, PFN1, PMM2, PRDX4, PTPRC, RACK1, S100A8, S100A9, SCARA5, SNTB2, SPTBN1, SRP72, STAT1, SYNE3, TAPBP, TNXB, TUBA4A, TXNDC5
